Paper: PMC12615400
Source: Rummagene, which extracts columns of genes from supplementary tables. Genes are given as human symbols even where the study used another organism, and not in the table's order.

Column: Table1.docx-1-Index
Genes (25): LY6D, IGK, GRAP2, SRC, CDC37, AZGP1, CAP1, INPP5D, CD5L, MTDH, MAVS, DOK3, SLPI, CD48, CD27, BTK, CD14, IGLL1, CSK, FYB1, FAS, CBL, CD2AP, GRB2, CD59
